Paper: PMC7235403
Source: Rummagene, which extracts columns of genes from supplementary tables. Genes are given as human symbols even where the study used another organism, and not in the table's order.

Column: fimmu-11-00779.nxml--Gene_symbol
Caption: protein family member 3 (ABLIM3) (log2 FC = 3.1, FDR = 1.0 × 10−6) (**Table 3**)  10 top up and down-regulated genes in monocytes in response to dexamethasone treatmentABLIM3SERPINE1MT1GCD163L1FPGT-TNNI3KSLC6A13FKBP5RGS2HSPE1P18TUBE1RYR2CCL24CCL22FPR3RAPGEF5HSD3B7FEZ1ADAMTS14KCNN4ATP8B4IL32
Genes (20): ABLIM3, ADAMTS14, ATP8B4, CCL22, CCL24, CD163L1, FEZ1, FKBP5, FPGT-TNNI3K, FPR3, HSD3B7, IL32, KCNN4, MT1G, RAPGEF5, RGS2, RYR2, SERPINE1, SLC6A13, TUBE1
